Paper: PMC7808869
Source: Rummagene, which extracts columns of genes from supplementary tables. Genes are given as human symbols even where the study used another organism, and not in the table's order.

Column: gi-2020-18-4-e36.nxml--mRNA_target_of_miRNA
Caption: development. Several lncRNAs have been identified that function as tumor suppressors in lung cancer (**Table 2**)  Interactions of tumor-suppressive lncRNAs with oncogenic miRNAs in lung cancerTGFBR3BimPTENFBXW7PLSCR4TIMP2KLF4-
Genes (6): FBXW7 KLF4 PLSCR4 PTEN TGFBR3 TIMP2
